Paper: PMC3077383
Source: Rummagene, which extracts columns of genes from supplementary tables. Genes are given as human symbols even where the study used another organism, and not in the table's order.

Column: pone.0018583.s003.xls-Sheet1-Table_S2_Primers_PCR_conditions_and_references_when_relevant
Caption: RAF1, TSC1, TSC2, APC, CTNNB1, and TP53 were selected and PCR-amplified using oligonucleotide primers (**Table S2**)  Primers and PCR conditions.(XLS)  Click here for additional data file
Genes (16): CTNNB1, APC, KRAS, RAF1, ARAF, PIK3CA, FGFR3, HRAS, PTEN, NRAS, BRAF, TSC2, AKT1, PIK3R1, TSC1, TP53

Column: pone.0018583.s004.xls-Sheet1-Unnamed_1
Caption: were validated by sequencing of blood samples obtained from the same patient when available (**Table S3**)  Mutation details.(XLS)  Click here for additional data file
Genes (11): CTNNB1, TSC1, AKT1, HRAS, PIK3R1, KRAS, PIK3CA, APC, TP53, TSC2, FGFR3
